Paper: PMC4419397
Gene lists read by software from the paper's tables and supplementary files (Rummagene). Names were converted to human gene symbols, whatever the organism studied; row order is not kept.

Column: 13059_2015_652_MOESM1_ESM.doc-12-Symbol
Genes (11): CUL5 HBZ RNF24 IFIT1 CFH TIMP3 GJD4 DSG4 FGFR2 FMN1 PLEKHG1

Column: 13059_2015_652_MOESM1_ESM.doc-15-Gene_family
Genes (720): MAP2K1 RBCK1 IFIT3 VNN1 DEFA4 FREM1 TP53 RPL19 F2R RUNX3 BIRC5 IFNA17 BECN1 DEFB103B IFI27 ITGB1 BTN3A3 PYDC1 BCL10 RSAD2 DHX36 PTPN6 IL12A IL13RA1 RASGEF1B GSK3B MALT1 TNIP1 C1QBP CTSS CD209 RPS19 ZMYND11 DUSP16 CXCR4 MAPK10 IL12B DCD OTUD5 MX1 PRKCA NLRP2 XBP1 RIPK1 TIRAP LGALS4 TAB3 SNCA IL17RE ITGAX CTSL SIRPA IL6 ATF1 UBB CREBBP PLAUR SAMHD1 IRF4 TREM2 TLR1 ITGAM NLRP4 PLXNA4 ZFPM2 COLEC12 CD53 EPOR GATA4 PLG MAP3K3 IFNAR1 IRAK3 IFI16 CLU IL2RG SOCS1 TBKBP1 IFNA14 CASP7 NKIRAS1 TRIM25 PKLR C5AR2 MYD88 RAG1 OTUB1 TLR10 CCR3 SIAH1 ITPR1 IFITM3 SPP1 AVP CCL2 SPON2 TRAF1 SREBF1 SRPK1 TAB2 CXCL11 PTK2 TLR5 INPP5D SIGLEC6 IRAK1 HSP90B1 C8B CD63 NLRC4 PRKN EGR1 ITGB2 E2F1 SELENOK LRRFIP1 SIGLEC9 SLAMF1 ITCH UBA52 IL17C MMP9 MAP3K5 CLEC4C VASP IFI6 MAPK3 IL36R GZMM GATA6 OAS3 IRAK4 IGLL5 IRF2BP1 TP63 IFNL2 ACAP1 UBE2N SFTPD CNOT4 PIK3CB NLRP14 CTNNAL1 TNFAIP3 MX2 NFIL3 F11 STAP2 GNAI3 RANBP9 PRMT1 PRKCSH RAC2 HOXA9 C9 REST APOA1 FBXW5 GLI1 CD8A DEFA6 SYP TPST1 XIAP CREB1 MAPK1 SMARCA2 TECPR1 DUOX1 CFP IL27 CBL IGF1 SUGT1 FZD1 SARM1 GP2 CDK1 C1RL DHCR24 FADD TLR8 S100A9 SERPING1 LGALS2 IRF5 CTSH IL3RA PANX1 CSF2RB CRCP PIAS1 KITLG PIK3C3 ISG15 MAP2K6 POLR3E CFH CORO2A STAT2 TYK2 HAMP DDX21 C5 PGLYRP1 IFNA8 RICTOR IL17A SOCS2 SIGLEC15 IFNA6 SFTPA1 RNF41 NCF1 RAB11A TRAFD1 IRF8 NDUFA13 IFIT2 CLEC4M NLRP8 NCF2 KCNJ8 SIGLEC7 NLRP7 DHX9 PTGES2 TOLLIP SQSTM1 TRAF2 LILRA5 IFNA1 ICAM1 C1QB IL15 PCBP2 UBE2D3 NRAS AKNA VDR CHID1 STUB1 C1QTNF3 LY9 SMAD7 KLRG1 BID IFITM1 S100A7 SOCS3 IFITM2 OAS1 STAT4 TREML1 TNFRSF1B CLEC7A PIAS2 IL1RAPL1 AP3B1 RPS6KA5 ATG16L1 DDOST SIVA1 CEACAM1 CLEC6A LY86 SOCS6 MAP2K4 CTSB IL33 DCN BDKRB2 BCL3 PPP3CA IFNA5 NFKB2 SIGLEC8 BST2 FCN1 C1QA C8A LGMN IFIH1 CASP12 APOL1 MUC1 STAT5B NUP214 SPI1 PPIA NLRP3 CAV1 ORAI1 IL1RAPL2 CRISP3 C4BPB HSPA1A FLI1 CTSK APOBEC3G PDCD1LG2 CD55 BCL2 AXL IFNL1 MAFB PTCH1 CXCL9 TICAM2 STAT3 SRC EP300 LILRB3 ADAR ZC3HAV1 PTAFR LTBR SMAD6 SELE FSTL1 TLR2 C2 DEFB127 HSP90AB1 STAT1 CACTIN TAX1BP1 CRKL CD274 TREM1 IL4R TRIM32 RIPK2 PPP3R1 TRPM2 CASP1 APCS HMGB2 CEBPB MLST8 IL31 IFNG MAP2K3 NFKBIB NUP153 RELA SERPINB9 NLRP12 CEBPD TLR6 CTLA4 RPS6KA2 HRH4 APOBEC3A MAPK8 CD300LF NFAT5 RNASE7 SH2D1A CLEC4A TANK S100A12 BPIFA1 SLC2A11 NFATC2 DUSP1 RXRA PPP4C CXCL10 F2RL1 MAPK9 F2RL2 IRAK1BP1 MAP3K8 CXCR3 OLFM4 POLR3A PYCARD PRKCD SMARCE1 RNF135 PTK2B CEBPE CD36 PALM3 IRGM NFKBIA PMAIP1 TCF4 GJA1 SIGLEC5 PIN1 C3 RNF125 TRAF3 MAPKAPK3 CTCF PROCR C6 IL13 TRIB2 TNF MASP1 SFTPA2 RIGI PCBP1 DHX58 IFIT1 DLK1 DUSP6 CCR6 CCL17 MAP3K4 CD22 RCAN1 CDK9 IL6ST IMPDH2 RPS6KA1 AZI2 PDCD1 CCL1 TLR3 IKBKE BCL2A1 OTUB2 CSK TRIM23 MEF2C CCR4 NLRC5 HSP90AA1 SIGIRR TRAF5 TLR9 AIMP1 PLK1 PTPN11 DAB2IP CDKN2A ETS1 BCL2L1 PGLYRP2 NOD1 AIM2 C1S KHSRP TRIM22 BPIFB3 FANCC SERPINE1 C7 RNF31 REL CD300A PLA2G4A SMARCA4 UBE2L6 POLR3H CFTR PPARG GNAI2 IFNA21 HSPD1 P2RX7 SCARF1 EIF2AK2 NLRP5 UBQLN1 RNF5 CORO1A PTMA ELAVL1 CARD6 LGALS9 CD200 AGER IFNAR2 MARCO DDX1 PPP1CA TOMM70 NEU1 RARRES2 TNIP3 DEFA1 AQP3 IFNA4 BTN3A2 MSR1 CASP6 PIK3R1 SYK PLCG2 SCAMP5 IL18R1 AKAP10 DEFB118 ADIPOQ AIRE LGALS8 CTSG ELK1 ATG12 TNFRSF18 CLEC1B ABCG1 LCN2 HIF1A STAT5A CCDC88A SIGLEC11 FOXA2 RFTN1 RELB TICAM1 LAT IL25 CYBB SIGLEC1 TRIM5 IFNGR2 ELOC APOH CARD9 JUN YWHAE PTGES KLK1 NFKBIE MAVS WDR62 CAMP NFATC3 UNC93B1 ADRB2 GOPC RETNLB ITPR3 ITGA3 ERN1 SREBF2 MAP3K14 MEFV FOXO3 F2RL3 JAK2 IP6K1 OTUD7B PGLYRP3 CASP8 SLAMF7 ILF3 UBD HSPBP1 ELF1 DDIT3 SIRT1 TRIM21 AKIRIN2 MFN1 DUSP7 RNASEL DUSP4 JAK3 IRAK2 MKNK1 TNFSF9 GPSM1 CEBPA LY96 HRAS SPHK1 CFB ECSIT IL21 PTPRC TRIB3 EGFR ABCA1 TNFRSF12A ZBP1 CRP PSMA7 DEFB1 MEF2A IRF7 STAT6 TIPE2 ZFPM1 IFNB1 MAP2K7 GRN CTSD CYTIP CD14 PELI3 CFLAR IRF6 RPS6KA4 PTPN2 CYLD NOX4 UBC TPSB2 SIGLEC10 CFD CD37 CCR7 MTA1 KPNA1 LAIR1 APP IL33R NOD2 DDX3X IFNGR1 GAS6 VENTX C1QC LTB4R KDM1A HMGB3 NR4A3 GLRX NOXA1 GRK5 DEFA5 SNAP23 IL23A FFAR2 NLRP1 PKN1 SLAMF6 MAPK7 ELANE SENP2 CYBA USP7 CFI JAM3 BCAR1 NLRP9 PIAS4 NOS2 IFNA16 NUMBL ATF2 SOCS5 CNPY3 CISH APOBEC3B MTOR CLEC10A ERAP1 LRRFIP2 MERTK ANXA4 NR3C1 PML NKIRAS2 NLRP11 BTK UBE2V1 TNFSF11 ATG5 CASP10 IFNA7 DEFB103A DUSP3 BIRC2 GPR33 UNC5CL HDAC2 PLTP DMBT1 PSTPIP1 CD300E PTX3 LBP DEFB4A HDAC1 IFNA2 DYNC2I2 MAP3K7 IKBKB CLEC4D ARRB2 IL22 TREML2 CD46 NXN MRGPRX2 ARF6 S100B RPS6KA3 NOX1 IFNA10 IL9 NLRP13 C4BPA NLRP10 TYRO3 FOS CR2 EDN1 ADAM10 C5AR1 IL37 IRF3 ERBIN IL2RB MAPK11 ATF3 LPCAT2 CALCA CAPZA2 IL1RAP MFN2 IL1R1

Column: 13059_2015_652_MOESM1_ESM.doc-21-Gene_symbol
Genes (19): HK1 ACACA LEPR LDHA ALDOB APOB DGAT2 SLC27A1 APOA1 FADS1 LPL ABCA1 LDLR FN1 ABCG1 MDH1 PPARA FADS2 ELOVL1
